Gene lists read by software from the paper's tables and supplementary files (Rummagene). Names were converted to human gene symbols, whatever the organism studied; row order is not kept.

Genes (7): CLU, DDX60, IFNB1, MX1, SARM1, STING1, TRIM25
Column: mmc1.pdf-0-Gene

Genes (33): AKT1, ANAPC15, BAD, CCNA1, CDC20, CDC25B, CDC45, CDCA5, CDKN2C, DBF4B, E2F1, EIF2AK2, EIF2B5, MAD2L1BP, MAVS, MCM2, MCM3, MCM4, MCM5, MCM6, MCM7, OAS3, PIK3R2, PLK1, PPP2R1A, RBX1, RIGI, SMC1A, SRSF1, SRSF8, STING1, ZNF114, ZNF584
Column: mmc1.pdf-1-Gene

Genes (12): CCL2, CCL22, CCL5, CCNA1, CXCL10, E2F1, GAPDH, IFNB1, SETD1A, STING1, TNF, ZNF408
Column: mmc1.pdf-8-Gene

Paper: PMC11302106
